Source: Rummagene, which extracts columns of genes from supplementary tables. Genes are given as human symbols even where the study used another organism, and not in the table's order.

Genes (2464): SLC6A6, NDUFAF1, SCFD2, DPH6, GPI, ESD, RIMBP2, TAF1C, MPL, DHDH, ZNF469, CDCP2, HSD17B7, ALOX5, SGMS2, ATP10A, ORMDL2, CRYL1, PTPRQ, CREBBP, TSTD2, ZDHHC22, HYLS1, TFCP2, MARCHF2, CAPN14, CRH, RPS23, DNAAF6, LPL, CD1C, TRPM6, ADH6, ERCC5, POLK, LOXL2, CFAP20, TOR4A, ZBTB35, COL8A2, MCL1, CADPS2, AOX1, ZC3HAV1, SDK2, CREG2, RUBCN, SPACA9, CDC20, IKBKB, EIF1B, HAO1, ATP9A, ZNF516, XPA, CMTM7, CHST6, PLBD2, MYH10, SHROOM3, ARTN, KCNAB2, FAF1, GJA5, ACAA1, PANX3, NCOA2, ACADSB, CHMP1B, GOSR1, PXDC1, MFAP5, PDCD4, TMEM154, BAHCC1, RET, HECTD2, GPAT2, LRRC15, MRPL46, ZZEF1, TBL1XR1, NAV2, DPYD, TM4SF18, HYAL2, MAP3K21, FMR1, SACK1B, ZDHHC21, FOXO6, ISYNA1, SPI1, NOLC1, DGKE, PHKB, PPP1R10, MCM2, RPS3, SOST, NETO2, ANKRD52, RPL7A, NPTXR, RLIG1, CDKL2, CDCA7L, ANKRD24, KHDRBS3, INVS, MAPK8IP3, RARB, GIPC2, HGD, FSCN1, HES4, KIF27, PSD3, RPS24, BATF, AK6, ARR3, GATA2, SLC7A11, APOA4, CDKN1B, LPIN1, RANBP1, RBFA, PCDH1, YIPF4, NME2, HCK, FCHSD2, PTGFR, FAM162A, GPR39, HSBP1L1, BCO1, TRAF6, LMO7, ABCB9, MAN2B2, ORAI1, GCSH, EGLN3, ASTL, FOXF1, GRAMD1B, NMRK2, ALK, SGCA, F2R, ST14, ZNRF3, CCDC170, ENGASE, GALE, SGK1, ZHX3, ZNG1A, INSYN2A, HACD4, METTL16, TBC1D8B, RAP1GDS1, GP5, FA2H, TADA2A, SLC30A6, FAM110B, RPS8, INPPL1, PLA2G4F, GIT2, HARBI1, MTFR1, TYW5, DDX5, B4GALT6, LOX, TSSK3, LAPTM4B, EPB41L3, PLEKHM3, METTL2B, HEBP1, TGIF1, CDC42EP4, PTGR2, UFSP2, CAPS2, SLC38A10, ANKRD22, RPS6KA1, NABP1, LRAT, DNAJC2, CERS1, LGALS2, RACGAP1, SERPINF1, LEPR, SYNPO, ATP6V1A, VASN, CHMP2A, HPD, ABHD10, GFER, HMX1, PLAG1, RCC1, LCA5L, RPL14, GTSE1, DEPDC7, RABEPK, IFNAR1, MOCS2, HOXA9, KCNE2, PRPSAP2, ARRDC4, COG1, THBS1, CIAO2A, CKAP5, GLI2, CREBL2, TOB2, OMA1, ULK1, VPS37B, LAMA5, ARHGAP5, GAR1, PDXK, PXDN, VPS35, MTHFD2L, TPBG, SACK1H, RTKN2, SCRN2, MTPAP, LRRC56, SOCS5, F2, CHSY1, AKR1B10, TRIP13, COLEC11, UBN2, CD247, B3GNT4, TRIM59, USP44, SLC40A1, TMCC3, FBH1, ANTKMT, EML4, GDPD2, ACKR4, LIPG, DIXDC1, IL18RAP, EVA1B, FIBIN, ALKAL2, GPAM, MYO19, C3orf70, LAMA1, CLIC2, CD276, SCEL, SESN2, ALG5, SLC46A2, GHSR, ROR1, ATP6V1D, CBX6, HESX1, LDLRAD1, FGR, TFPI, CHRNA9, RAB19, CDK6, ID4, QPRT, LCT, SMARCE1, TTR, GTPBP10, MYL9, CYLD, ATP11C, PPFIBP2, INTS2, CCDC89, RPL23A, GCLC, SARDH, SRSF1, PLPP3, HAL, SLC7A9, RPLP1, KCNH5, BORCS8, NAT10, EEF1AKMT4, NRG4, HIF3A, RBM38, UQCC1, UBTF, PCYOX1, UQCC5, KIF26B, CCNG2, SNX20, MAN1C1, EIF4A2, PARP1, SEMA3C, TXNRD1, HOOK1, NSUN3, RPS12, WDR59, CARMIL1, SEC61B, GBA2, RPS25, MRTFA, PCDH18, ARG2, TM4SF19, CYFIP2, CACNA1S, TTC19, DLAT, IL22RA1, SHISA2, CD63, DLX3, ZNF236, HEATR3, CTNS, CLK1, FTO, NR2F2, ARMC7, BATF3, IER3IP1, EEF2, RPL36, BEND3, PRC1, HS6ST1, PARP12, WIPI2, ALCAM, HTR6, KCTD1, MAPK3, DNASE2B, TNFRSF11B, GLT8D1, RPS28, POU2F3, TSHZ2, SYTL4, RP2, CH25H, CHAC1, DHFR, ADAM8, ZDHHC8, FLVCR1, SMPDL3A, LTN1, RPL37A, STK17B, TRABD2B, CPNE1, MRPL17, MSANTD4, IFIT5, RPS17, PKP2, STMP1, OGA, ID1, PHETA1, ACKR3, RND3, SEC22B, TDP1, DARS2, APIP, CR1L, ZBTB34, TMEM165, SPATA17, IPO8, ALG10, EMG1, SYNGR3, GPBP1L1, YPEL2, ACTL6A, SPP1, GPR142, ATF6, DMAC2L, C3orf18, LRRC38, ACOT12, LGALS8, SMARCC1, HIC1, ACTG2, ISM1, KIF20A, HNRNPA1, GJA9, MARCHF4, KLHL17, GPR21, PEX11B, RAD51, PNO1, SLC44A5, SLC25A6, GPATCH11, FBXL5, RPL34, CASP6, RAD54L, RPL9, ANP32B, ASF1A, DIO2, TMEM268, METRNL, RFTN1, TXNDC11, GPT2, ABRA, TERF2IP, MMP23B, TPX2, SPOPL, C15orf61, LYSMD3, LRRN2, RPS26, PDCD7, FOXK1, ADAMTS14, RDX, KLF3, CIB2, STXBP1, TMEM267, TMEM130, DEPTOR, MCM6, GIN1, SEC31B, DIDO1, C16orf89, INCENP, ADCY7, ACSL4, TLR7, AKAP1, VCPIP1, RASSF7, EEF1B2, CCT8, PYCR3, TMTC3, SLC25A37, SPATA7, SLC2A1, SSBP2, BRAT1, TMEM170B, MT-CO1, RBPJL, GCNT2, HMGCS2, ITPRIPL2, MED31, TMEM50B, PYY, PTPRD, CANT1, ARL11, DTX4, NR1H4, SRA1, FOXG1, PRRC1, MOB3C, PDIA2, SMARCA1, NRF1, RPS10, POLL, MACROH2A1, HS3ST6, CHEK1, RPS6, TRIM25, NOP56, GSE1, TPM1, SPHK1, OCLN, MTFR1L, LRRC31, ABLIM3, MSANTD3, ASCL3, CLMP, MAGI2, GNL2, SYNJ2, EN2, KIF15, PDGFRB, ARHGAP11B, BCAN, CLASP1, SUCLG2, LYPLAL1, MYO3A, CCDC50, SRPX, DENND2D, FAM234A, SLC43A2, CNNM1, PIK3R5, LHX6, METAP1D, TGDS, DDAH1, C6orf58, NRN1, RALGPS2, SLC31A1, LZTS1, CTSC, KCNK10, MCF2, ROGDI, SLC26A3, INPP5D, PAWR, FGF2, SYNE1, TAPBPL, PRSS35, POT1, ADNP, C1QTNF2, BCL2L11, URI1, ACVR2B, TNIP3, RHOJ, LRRTM3, SAXO2, MXD4, KDELR3, TBC1D15, AP3M2, PIM3, PCBP2, NEURL2, ZHX1, KIF24, STOML1, IMPACT, MTG2, ZC3H12B, NDFIP2, PALM, GDAP1L1, HYOU1, SFPQ, GABRA4, AP5S1, PSMG4, PIGM, SLA, SUGT1, CRYGS, ASPA, KIF26A, BCL2L14, PACSIN2, USP13, ANKRD39, UBASH3A, HIF1A, TMEM35B, MCM5, SETBP1, NXPH4, MYSM1, U2SURP, RPSA2, GOLGA4, ATG4A, FHIT, SAMSN1, CDV3, ADAT1, AARS2, MPV17L2, NUDT3, BRF1, NOS2, FAM120B, PLA2G10, TXNIP, IL12B, RARRES2, QRFPR, RAB29, IGFBP4, SLC7A5, RPL29, SNRPB2, SOCS4, FAM13B, C1QTNF12, C12orf75, CYTH4, KIF21A, SLC2A2, PRKCE, ST6GALNAC3, USP49, ORC2, ACTR8, MSL3, P4HA1, MAB21L3, TSKU, RELN, ANK1, STIL, RAPGEF5, GALK1, HOGA1, RAB20, UBE2V1, RFLNB, SNX4, SPRY1, RTN1, COL12A1, KLHDC8B, KDELR2, PPEF2, VAMP3, UAP1, DIS3, EZH1, DENND2A, CCND3, PER3, BMP2, LIPH, YRDC, RNF19B, UBXN7, BDNF, SUCO, RNF34, PCTP, FAM177A1, MOGAT1, WDR6, PASK, ELMO1, CABLES1, SLC25A34, HVCN1, TUFT1, HYDIN, CKB, LMNB1, TMEM131L, ATG2B, KLF7, IMPA2, INAFM2, NOC2L, MATN4, IRF8, ABHD6, NME3, FGFR3, DENND2C, LYPD6B, MYOM2, CIMIP2A, TSC22D4, TTC14, TIMELESS, LMCD1, TMEM69, ARL5B, CKAP2L, SRM, MYBBP1A, RBM3, GLRX5, PIKFYVE, FBLN2, AKAP9, LAMP1, CYB5R4, UROC1, PATZ1, UPP2, TLE1, LCMT2, ZDHHC20, SLTM, SS18L1, GBX2, AVEN, TEN1, DIPK2A, RSRC2, RPS3A, PLPP6, PCCB, HSPBAP1, BCLAF1, GTPBP2, HMGN1, PYROXD1, IL13RA2, LRRC43, CLK2, RFX3, HCN1, PAX2, AFG2A, FAS, FOXM1, ARHGAP28, E2F7, NTNG2, MINPP1, SCOC, PTGES, SQSTM1, CNMD, TEK, CRACR2B, PRDM4, FAR2, APOC3, CLDN23, GMPPB, RSPRY1, CDHR2, OLFML3, FAM167B, DUT, PCYT1A, RPS15, P2RX6, KLHL36, MRPL19, DAP, UBA52, NEK2, SERINC4, CALN1, LGALS3, WNT6, ENPP4, NANP, PELI3, SLC35A1, NUBPL, HBEGF, CLYBL, C1R, OIP5, USP1, NIN, CCDC167, TMEM278, RBMXL1, CAPZA1, RND2, BOK, SLC16A2, FOXRED2, LYAR, DNAL1, OPRK1, RAB40B, SIX4, TWIST1, P4HA2, ADAMTS1, NR5A1, SH3YL1, FAM131A, ARC, TPP1, HSP90AB1, CNN2, RMC1, VCF1, YPEL1, EEF1A1, SLCO3A1, LIFR, LYVE1, SHH, TXNDC9, ADIPOR2, PLA2G12A, CDA, C4orf46, TMEM177, VTCN1, TRPT1, RAB38, SMPD2, TRIM35, MPLKIP, IFT54, C19orf44, CCDC117, PDP1, PSPC1, DCXR, UEVLD, CHST15, CDC42EP1, BOP1, APBA2, EGR2, ALG14, FECH, FLVCR2, AP4E1, CDKL1, RNASET2, CP, TUBB6, HDDC2, CKS2, MYO1E, WNK2, FBXO15, RPS14, CLTCL1, RAB8A, ROPN1L, CLDN3, IER5, JMJD7, FSBP, OLA1, DERA, RND1, SRP68, SVEP1, VEGFD, TSHZ3, CENPM, CDKN2C, PPP1R9A, YPEL5, CPEB2, LRRC10B, LUC7L, PDCD6, MERTK, TNFRSF1A, NUAK2, CAND2, G2E3, RAB21, ADAMTS9, SLIT1, NLK, JMJD4, FAABTP, ATAD3A, CIMIP1, THY1, NISCH, ZFAND6, KIF9, DGKA, RASSF1, TMEM17, UBE2H, PLK1, TBX20, CEP70, SNAP91, WSCD1, ENTPD4, KLHL21, PKNOX2, DTL, VRK1, P2RY8, INSIG2, COG3, FAT3, ECHDC2, RDH14, PLTP, NR3C2, SLC39A9, BBOF1, COL5A1, SLU7, NCOA5, MIMS1, NBAS, MYB, VPS39, KLHL15, MYL10, AATF, MRPL47, TCP11L1, TM9SF3, FOXC1, MRPS27, LYRM2, NR1D1, RSRP1, TBC1D9, GORAB, EED, IL1R1, EFL1, CXCL8, TMC3, UPB1, GDF3, ENDOD1, CCDC149, LMO2, AKAP6, PFKFB3, PRPH, LDB2, ADI1, CHST7, CISH, FXN, TXNDC15, RAB11FIP3, RYBP, NOL4L, YTHDF1, BBS9, B3GALNT1, CACNA1E, SFXN1, MC1R, RHOBTB1, KPNB1, GRK7, PSEN1, ZBTB47, TLCD2, COL6A1, INSR, SLC9A7, LNX2, GLMN, TOR3A, RPL3, BCL2, ABHD13, UBXN6, RBM12B, CFAP97, MTUS1, POU3F3, TMEM171, ATP2A3, DLC1, ASPN, HIPK1, ID2, TNFRSF8, MDH2, BCL11B, SEPTIN10, RPL7, EXOC4, TMEM120B, BHLHE22, ADAMTSL2, FNBP1L, LPIN2, ALG12, REEP3, CHFR, NUDT1, MLEC, SHF, PLEKHD1, ARHGAP12, IL21R, BTG2, L2HGDH, SGPL1, MDH1, PDZD11, IFNGR2, CCL5, LOXL3, RUNDC3A, LRRC23, UTP4, SREK1IP1, SLC17A5, TP53INP1, RPS29, PARP16, FBLIM1, F2RL2, ADCY8, SANBR, CBFA2T2, IMMT, HOXB2, ZC2HC1C, ZDHHC4, SLC3A1, USO1, DDR2, KBTBD11, WDR13, IL1R2, SNRNP35, ZCCHC10, ZNF395, STAM, UGP2, SNUPN, PIGX, TRIT1, CHIC1, SIPA1L1, ZFYVE26, ARAP2, SMPD3, CLK4, HMX3, ICE2, FBXL15, PAPSS1, KCNS1, CAPN5, H6PD, GNA12, HPGDS, OTULINL, LHX4, RPS19, TERT, TTC7A, CHN1, WDR75, LRIT1, EPS8, RASGEF1A, TTC39A, THAP5, IL16, MIB1, FAM20C, PPM1B, GPC4, DVL1, GNGT2, ADAMTS12, SLC12A2, BDKRB1, FST, FIRRM, AURKA, CREB5, PRIM2, PSMD4, KIAA1671, TRAF1, SIRT6, TTC27, SLC25A25, ARID3B, BCL9L, MAFF, PFKFB4, CELA2A, SUPT4H1, TNFRSF1B, TEX10, MICU2, HMGA2, CCDC59, OXSM, APOBEC2, PLPP7, MYF6, TPM4, TLL2, TIPE3, SYCN, SPEF2, SGO1, PRKAB2, KIF18A, PRRG3, TM7SF3, KRT17, CABP2, GALNT11, CCNE2, MYBL1, CSGALNACT1, EEF1D, GALNT17, ACOX3, FBXO48, JAG2, ANK2, HAX1, DUSP26, CREBRF, DYRK3, SLC16A1, PHLDA3, GJC2, GCH1, CASKIN2, GGACT, PPP1R13B, PAK5, CD300LG, CA9, PHF13, PPAT, RFFL, KCNJ5, SOCS3, ALDH4A1, AEBP1, ADPRM, ENOX1, NTAQ1, IFT22, ING1, OVOL2, SH2D4A, E2F5, CNN1, GPR156, CS, NGB, ADAMTSL1, ABI3, PATL1, IL4I1, COL1A1, SLC24A4, TIMMDC1, ESF1, PDK2, CROT, ARPC1B, CCNI2, JARID2, SLC38A4, ZNF326, PTBP1, PLEKHF2, CARD9, FRS3, AGTR2, ZNF512B, GPR68, HSP90AA1, CPM, FGD4, PRR5L, TMTC2, EXD3, ZBTB38, MCEE, TMEM158, PIGH, SULF2, COQ8A, PALM2AKAP2, MARCHF6, ZPLD1, GNPNAT1, DLGAP3, RGS3, PIF1, VILL, COX19, MAP2, AGTRAP, ATP6V1B2, DEPDC1, PABPC1, SLIRP, TMEM144, KCTD17, BBS12, SLC20A1, JADE3, RAPGEF4, ACYP1, TAF9, CFAP144, EFHC1, SCG5, ATP8A1, OTUD4, USP8, TMEM242, NXT2, SLC12A7, EIF5, PHYHIP, GRM4, EMP1, LSM11, SEC24A, COTL1, GTF3C6, TINAGL1, HEPH, PMEL, SMS, SOCS7, COL4A2, TNS4, CAPN9, AGPAT2, PPID, MSMO1, NKRF, CCNB3, TBX22, PDGFB, FDXACB1, ETNK2, ZNF703, NKX3-2, RAP1GAP2, SYBU, MCM4, KRT13, CRIP2, TMEM9, ME1, BNIP1, HOXB3, RIOK1, USP40, SLC35E4, CLIC3, WIF1, CTSK, MEGF11, NFATC1, RPL22, STRBP, GPR161, H1-10, CDC123, SLC19A2, SMYD2, POLR1A, CLN5, ANKS1B, NAA40, GZF1, ELP1, RIPOR1, BBS7, UHRF1, PCGF2, ACSL5, TCF7L2, TMEM203, CPZ, CD99, EPN2, RPL12, KIF3B, HOXB7, TMEM174, F2RL1, GADD45A, DISP1, IDH3B, FAM219B, MAPKAPK3, CACFD1, POPDC2, BMF, MB21D2, RPL39L, SLC2A14, PAPLN, CAB39L, ATP6AP2, FAT4, GRAMD2A, HACL2, PER2, IGF1R, NADSYN1, S1PR1, STOM, FASLG, MPHOSPH10, LIG4, ROBO1, MBP, AAK1, PPP1R3C, WWC1, TICAM1, KCNC4, VIP, ARL13B, MCM9, CORO2B, TUBB, STK39, GRM5, ETV1, TMEM68, CACNG3, HAS3, L3MBTL3, C15orf62, AP2S1, DBR1, GAB3, HOPX, ANKRD50, HEG1, NPM3, PPP2R2B, ADORA3, SH3RF3, TAMM41, IVD, STX3, MPP1, P4HA3, KIAA1549L, P2RX3, NAB2, ADAM20, RNF126, LMOD1, HAGH, DUS2, UCP3, LRIG3, THAP4, SPATA4, RMI1, RPL30, ANKRD40, GGH, ERN1, EGR1, SERINC2, PRDM16, ESR1, BCAS1, ARHGAP25, SMG6, MMP2, ZMYND8, VDAC1, RBM41, CLCF1, TSPAN13, DLX1, DACT1, CCDC80, EXTL2, NUF2, TRIL, ADORA2A, TLL1, SPTY2D1, ETV7, SFMBT2, IL17RD, PRMT3, GABRG3, ARHGEF4, NR4A1, RPS27A, PEX5, UNG, ZNF407, LLGL2, ARSG, WDR4, POFUT4, DCDC2, MAP1A, COX17, TMCO4, FAU, PDZRN3, TMX1, KRT75, BIRC7, IBTK, FDX1, SH3BP4, GATD3, HYAL1, KMT5C, ADAMTS8, SLC16A3, C7orf25, FBXL4, HOXA5, PDE12, ANO1, TTLL7, PDGFD, RPS16, VASH2, FADS2, MAGI1, AKAP12, ZNF518B, ABCC4, CCDC88C, TNFRSF4, TMEM70, CLSTN3, IFT122, EFNB2, JMY, COL4A1, SEC24D, CCNF, TEKT3, POLR2F, SHC4, PIM1, RPS6KA2, SEPSECS, ASB10, PLD1, KRAS, CWH43, RAB11FIP1, H3C15, THNSL1, NDEL1, CPT2, ZC3H3, ZC3H12C, LMAN1L, PURG, RASA4B, COLGALT2, NSDHL, NDRG1, EDA, ZNF518A, LIN7A, TRPC4, SERPINB10, BMS1, SMIM18, TAF5L, STS, HACD1, RUVBL1, CHAC2, TRPM5, RPGR, WEE1, DMD, REEP5, EFCAB10, GRHL3, MID1IP1, TMEM67, CFD, MAFG, PHYH, RPL4, AVL9, WBP2, EIF4E3, COX20, DUSP21, CTSS, FAM171A1, ZFP64, GALNT15, LMBR1L, APCDD1L, LAMA3, NOXA1, C14orf39, AXIN2, FTSJ3, BTNL2, DAAM2, TGM2, PRIMPOL, FN1, SLC29A4, AHI1, ANKS4B, KIAA0319, HMBS, NT5DC4, EYA4, PPFIA2, RGS9BP, ZFPM1, AMOTL2, CCN3, THRB, LRRN4, MAFA, RSPH14, NLRX1, SEC61A2, CYB561D2, TBL2, SIAH2, CCNJ, GHR, CD79B, SPON2, LYRM9, ROM1, RPL8, RPL21, NAF1, METAP1, SOBP, ECHDC1, MSX1, SDAD1, HSP90B1, HTD2, C5orf22, CECR2, SFXN3, TMEM50A, TNFAIP6, RPL17, SFR1, PALS1, PPCS, ATP2C1, GDF6, TACC3, RCAN2, MYLK3, TRERF1, TATDN1, MGME1, FZD4, UBE3D, SPSB4, CCKBR, CKAP2, VPS45, HSPA8, RCBTB1, MANEAL, MAPKAPK2, GFAP, GPR162, GINS2, WRAP73, RAC2, ACP5, RPS2, RPL27A, DNAAF2, EPHA8, OXSR1, COA4, VWF, AAGAB, RIN3, IFT88, CERT1, AAMDC, FARSB, HAS2, TM4SF1, TBX3, MCTS1, YLPM1, EIF3J, CLDN12, VIPR2, RIN2, NAA15, COLQ, SELENBP1, ASMT, PGM2L1, PINK1, SENP2, LCORL, MASP2, GAD2, SMYD3, TPPP2, RPL15, ZNF827, NSUN7, FAM89A, RAB3A, TMEM161A, CMC2, KCTD20, PHF19, RALGAPB, RUBCNL, SH3GL3, DENND5A, SLC6A17, SYNGR1, IPO13, IQCB1, TIGD5, ERCC6, SPCS1, PTGDR, SELENOW, EIF3H, CFAP36, STXBP5L, RHOU, NARF, SLC1A1, TRAFD1, TMTC1, INPP5F, GPRIN2, BORCS6, CENPC, ST3GAL4, RPAIN, CSRP2, TDRP, PCMTD1, NONO, TMEM39A, ECM2, NEDD9, DGKH, CARD11, ADAM22, TFDP1, ATXN10, TRIM45, CBX7, MAP1LC3A, WWC2, DDX60, ALDH1A3, NALCN, RTTN, TSNARE1, PLD6, NANOS1, GPC1, SRSF3, SYNC, SLC16A13, PTER, RPL32, SLC41A2, PSMG3, HDX, MRC1, FEN1, ACSS1, IL33R, USP54, LONP1, GPRC5C, CELF2, ERLEC1, ANAPC15, LMO1, FBXO25, LBH, NSG2, MRPS10, RIF1, FAM114A1, NAGLU, PRKG1, USP22, FER1L6, CTHRC1, SHROOM2, CPN2, B4GALNT3, SLC5A6, CD44, PM20D2, CCDC134, TNFRSF6B, RPL31, ZIC1, TCOF1, TAF4B, AKR1A1, DENND5B, TMEM185A, SLC2A11, ZNF488, TLCD4, PTGS2, ARHGEF9, IKBKE, FBXO46, PLPPR3, SLC25A17, ADAP2, GLO1, IFT81, DOCK11, PDGFA, SLC29A1, DOK5, SPAG9, SFT2D3, ARL6IP1, PUS1, ADAM12, FMC1, KCTD7, ACAP3, SMAD9, RHCE, TAF15, AIFM2, EGFL7, DNAJC19, SLC2A10, HMBOX1, FRZB, SLC35H1, GEM, TTPAL, FZD3, RAD54B, RABL6, ZNF770, JAK2, IFNGR1, ARMC2, APLNR, COMMD2, TMEM71, PLAGL1, SERPINH1, ODAD2, TTYH3, PTCD2, TTC3, GAS7, RRAD, ACE2, PEBP4, CUEDC2, WASHC1, L3HYPDH, NDUFAF8, SPCS3, IGF2BP2, GAS2L3, URM1, CLRN1, TRPC1, TARS3, NBN, ISCA1, BMPR2, ANKRD17, EIF2AK2, PCDH9, ITPRIP, RAB31, UTP20, MXD1, UBE3B, RPS6KA6, E4F1, IDS, TPMT, COL2A1, SEC22A, GUF1, DNAAF9, LRRFIP2, PTX3, PTPRJ, FHL5, NIM1K, FOCAD, GUK1, KIF3C, NPS, ALKBH1, PRCC, ERCC8, SLC35F2, TCIM, MMP16, POLE3, SLC16A6, LRP2BP, TXNL4B, MAPK8IP1, SLC16A9, MYCN, LPCAT2, MAPK12, SLC6A19, PRR5, SNAPC5, PGD, ACBD5, PYGB, RHOC, GFOD1, SH2B3, SUN1, KPNA6, UBE2D1, DAZAP1, SVIL, RNLS, EEIG1, HLX, HELZ2, HCLS1, KCNJ4, ACSF2, DOCK5, CCNG1, JADE2, RAB39B, RPL10A, TMEM132E, AOPEP, KDM7A, ERG, TAMALIN, COL1A2, FOSL2, CYP2U1, ALX4, CNTN1, C6orf62, RIMS2, HAUS2, MAF1, MYO7A, QTMAN, RPP14, LPAR2, GYPC, CDCP1, NECTIN3, CHRNA5, BNC2, NIPA1, SPDEF, CDC34, CTSV, GOT2, IRAG2, HOXC13, UBAP1, ITGA6, ST6GALNAC4, MINDY2, NLGN1, TRRAP, CLDN20, GPATCH3, CPNE3, METTL25, FAM171B, CEP15, COLEC10, ENTREP2, NASP, RPL13, ERMP1, PLEK, TAGLN, TRIM55, SYNCRIP, TCEANC, R3HDM4, WASF1, PTDSS1, PLCB2, METTL18, RASGRP3, GAL, PHF14, RYR2, SLC35C1, FBXL16, ICA1, TRA2A, UBE2QL1, STX18, RBM43, TVP23B, SCRN3, CCL4, IST1, SAG, GDPD1, RPL22L1, CCDC77, KBTBD2, FBN1, AMACR, VSTM4, DSEL, NEK10, DNAL4, IARS1, SPRY2, ELOVL1, SLC36A4, ZNF704, GET1, C1orf174, SOWAHA, ASB7, ITGA11, RGS9, TECTA, AZIN2, GINS1, HTR2B, SLC67A2, MMD2, BMX, RBBP6, METTL4, AOAH, RPL36AL, GNLY, MAPK11, NOL6, FBXO5, ANTXR1, CACNA1C, BRD2, GORASP2, PKN1, RIC8B, TRIM63, RWDD3, LDHB, FGFR1, CEBPG, ELK3, SDF2, ST6GALNAC5, TMEM229B, MED14, PYGL, TMEM53, NMT2, FOXS1, AGRN, HSPA12A, RPLP0, CCNO, SLC2A12, RPL35A, FBXL3, KRT24, SGTA, MPZL1, GINS3, CYP2R1, RPL11, EXOSC2, NPR3, UBE2C, CCNE1, C22orf39, PLA2G2E, NEURL1B, EIF4G2, PRKCD, VMA21, EGFR, SF3B5, GABRA2, ZNF423, TMEM80, TMEM161B, PCARE, GPR153, RAB15, C1QTNF4, SALL4, DMAP1, EXOG, PSMD12, MGAT4C, ELMOD2, ZNF628, GDF9, TNFSF8, HGF, CSAD, SETD6, ST6GALNAC2, SPDL1, BSN, ABCB10, USP28, MOXD1, TWF1, UBL3, SCIN, DNAAF11, SLC25A1, ANXA6, STAR, STK35, IL31RA, STX5, ATP6V0E2, IDNK, SCRN1, FAM161A, DCUN1D1, EMX2, RRP9, SLC26A5, FKBP14, CHAF1B, TMEM62, RPS13, NSUN5, ZBTB7C, RPS4Y1, CALR3, CD36, ABHD11, ABHD14B, EGFLAM, UBE2N, CEP131, RPS27, PARD6A, KHK, SFXN2, PAFAH2, FKBP6, RPL6, BNIP3, RPL23, CDC7, MCM3, FBXO39, TMEM200A, TGFA, ENTREP1, CRAMP1, GPX1, HELLS, NHERF4, RNF157, EIF3E, TRAPPC4, SLC60A2, DDX3X, PKIB, OSGEPL1, DDR1, CYTH1, RUNX1, PEAK1, SEMA3D, EIPR1, LNP1, TPPP, FRMD4B, MKNK2, PGBD5, JOSD1, DEGS1, SCUBE2, KLF6, SAT1, ABCA1, CDH17, FPGT, COG7, EIF2B3, MOCS1, ENOX2, SNTB2, NMI, ELAVL2, DLGAP2, CCDC137, DNAJB13, MPP3, FJX1, ADAMTS7, KCNIP2, ZNF385A, SLC66A3, WAS, BRPF3, PRICKLE2, ANKZF1, NR1D2, SALL1, MANSC1, GNB4, PLK2, KLF13, RBM12, ALPK1, CDC26, KCNN3, VBP1, SLC49A4, SLC48A1, TUBB1, MAPDA, TAX1BP3, HOXB8, PIAS1, VWA3A, SAMD11, ADAMTS3, CTSB, MBOAT1, PDGFRA, LRR1, TPD52, RGL1, ERI2, RACK1, CLMN, PCNX4, EVI2A, GPR183, ANO6, BBOX1, DUSP12, TBXT, TMEM37, MALRD1, NRBP1, MDK, PSME3, GEMIN2, BORA, PTPRT, ASXL3, TMED8, CARMIL2, NUSAP1, HES1, SATB1, TMEM138, B3GNT9, ADGRB2, RAX, AMY1A, CNPY3, SIVA1, RAB28, ZDHHC18, RPS7, GFPT2, RPLP2, RASL11B, CARNMT1, BSPRY, TRPM2, AGPAT5, SNN, SLC29A3, IPO9, AKAP8, PKIG, RRP12, CHPF, SLC2A6, CTNNBL1, ESPL1, RPS20, GSTA3, APOD, CACNA1D, EDN1, KATNIP, WDR5B, NAE1, RPS21, RRM2, CLBA1, RELT, MYLIP, CYP24A1, LAMB1, ATP6V0D2, BDKRB2, NSUN2, LRRC1, RBM45, C1orf198, SMOX, DNAJB5, PARP9, XRCC4, LMOD3, ARHGAP39, GMPR2, SUGP2, DDX24, MDFI, FGFBP2, ITM2A, NUP35, OVCH2, ITFG2, THRA, CSTA, B2M, FGG, GRK1, SGCD, ESRRB, EXOSC7, NTRK3, LPXN, SLF2, RERG, TMBIM1, NAPEPLD, COL14A1, SEC16B, VCPKMT, FGF7, NCBP2, VAMP1, HMGB2, TSPAN32, RPL35, SDC4, ICOS, TPT1, OGDHL, C1S, KRT14, GALNT12, CEP95, NCEH1, ERRFI1, NIPSNAP1, SHMT1, SDC1, MEMO1, MB, SFRP1, RASGEF1B, NLRP3, ITGB5, CACNG5, PLEKHA7, PPA1, BNC1, KCTD18, INTS11, TIMM44, NLN, HPDL, AQP11, UCK1, ADAMTS2, HBP1, DDX25, VAV2, BAIAP2L1, NFIB, MAP2K4, GABBR2, NPNT, IL6, PLIN1, RAP1B, HAUS1, THEMIS2, ZNF593, VIRMA, FSTL3, TMEM240, RXYLT1, MINDY4, CYBC1, PLIN2, DPT, HNRNPM, RPS19BP1, KRT7, CNTRL, ASPM, ETS2, PLEKHA3, SULT1B1, RPS11, TMEM123, RPL5, APLF, PDE4B, TRIM14, TLN1, SNX9, ANXA5, IL1RAP, PTGFRN, AFF1, GRIN2B, NPHP1, GABARAPL1, FBXO32, FUNDC1, URB2, CA2, SYT11, TTC39B, METTL14, KIAA2013, REL, PITRM1, PLA2G6, GRID2IP, AMIGO3, PECAM1, THOP1, SFXN5, TPRKB, SESTD1, CPSF7, KLF15, SNRPA1, RPL26L1, USPL1, MTA3, IMMP1L, GSC, CAMK1G, CYP4V2, TELO2, CAMKK1, PLXDC1, VGLL4, LONRF2, DPF1, PDXP, KCNMA1, DCSTAMP, ODF1, DRC10, SFRP4, PIGO, KCNMB1, UBE2J1, GUSB, EIF2AK3, PPP1R3B, IFT38, SNPH, CYP26B1, PCGF1, DUSP4, ATIC, ICOSLG, DAB2IP, GCM1, MRS2, FUS, FGF18, METTL13, CTNNAL1, GLDC, RPL37, ACBD7, XRCC2, OSER1, PTK2B, ALS2, MTMR1, CYP3A4, IRS1, NCLN, SUGCT, MGA, TTI2, RPL18A, F3
Column: 40104_2021_579_MOESM5_ESM.xlsx-DEGs_between_KO_day_0_VS_day_5-Unnamed_1

Genes (1298): SAXO1, TEF, HTRA3, NBEAL2, BACH2, USP38, PDLIM4, CYP24A1, TRPC7, MYLK2, NCKAP1, ABI3, ASPH, TXNDC5, PMVK, CNTN1, TMEM71, ACKR4, MPL, GAB3, TTR, TMEM233, SFSWAP, NRROS, LMNA, OTOS, SEMA3C, ERC1, ATP1B4, CARD9, RBM12B, STAB1, ITGA2B, BBS9, C5orf24, NT5DC4, SESN2, CFAP97D1, PAX7, BATF, F2R, MDGA1, PAN3, CAVIN2, PNN, TIMM50, MT-ATP6, SLC2A12, CD226, ZNF804A, LRP2BP, TMEM132B, JOSD1, RYR3, TAF2, TIMELESS, TNS3, RAPSN, SEC23A, ASB10, RAB22A, TM9SF2, MANEA, THPO, CABLES1, ABI2, NIM1K, SNX18, FTO, NFATC1, MAB21L3, ELAPOR1, C1orf35, SPOPL, HSD11B2, UNC119, STK4, SGCB, ERO1B, ZDHHC15, MYF6, COMMD6, HEY2, RAI14, FAM163B, WDR7, TUFT1, RBM38, SEZ6, ZFYVE9, PAPSS1, APBB1IP, KRT14, SACK1H, WTIP, LOX, CNNM2, MKX, FBXO25, MICAL2, EIF2AK3, PNPLA8, BRI3BP, ARVCF, DZIP1L, FCRL4, TP53INP1, GJA1, UST, IYD, ENO4, FN1, SPATA6, CABP2, CFAP126, PSTPIP1, ASCL3, BCL6, CD86, SLC25A24, MT-CO2, TRNAU1AP, KDM1A, GRPEL2, TEX2, SORBS1, CLYBL, GPC1, MT-ATP8, ITPK1, OSCP1, SACK1B, CREB3L1, GXYLT2, RPS6KA5, ATRNL1, TBC1D12, LUC7L, HID1, PITPNA, HOXA4, ANO1, CAPN8, PABIR1, PLA2G10, HDHD5, DLC1, ANKRD2, SYCP2L, EGFL7, EIF4E3, BAIAP2L2, LPGAT1, PCARE, SERTAD4, TMEM130, ZPLD1, LMBRD2, TACSTD2, TERB1, AWAT1, DLGAP3, CIMIP1, SIN3B, CABP4, RPS6KL1, GDF7, GLG1, CHEK1, SGPP1, SYT1, FAXDC2, STK38L, RPL3L, SH2B3, UROC1, PRTG, GHSR, CD109, CAMK2G, NFATC2, EVA1C, KCNK10, CHST11, F5, SCG2, TLR3, PDE3B, SDC1, ENG, PIAS3, C5, SLC39A6, ADAMTS2, GP5, UGCG, GPR155, PPM1E, CCL4, CNMD, SULF1, IDE, TMEM106B, B3GNT4, FOXO6, COL8A1, TMC1, ATP13A2, ITGA8, DUSP8, RAPGEFL1, SLA, TRIM63, KRT7, PDK3, TBC1D14, PANX3, POF1B, SAMD5, CLK1, PDLIM3, CALCRL, ATG13, NUCB2, ATF7IP, LGR4, CYBC1, ERG, ZC4H2, OGT, GLP1R, S100A11, SPDYA, TMTC4, GMPPA, LONRF2, ASB14, ADPGK, CRYGN, RILPL1, FHOD3, CHSY3, SPON1, ME3, TRIL, AFF4, MOCS2, STON2, BATF3, TMEM82, PDP1, TMED7, NRN1L, NEXN, ANK3, KCTD17, UBA5, GPR68, SLC25A11, TTBK1, AHI1, SARDH, CAMK2B, SLC12A2, NRP1, PLCD4, RARB, LRGUK, PDGFRA, VSTM2L, ADAMTS1, PPP2R5E, SLC35E4, MOGAT1, TAGLN3, CRIM1, NAALADL2, SHLD1, CDYL, TJP1, MYOD1, PHLDA1, TRPC4, ABCA1, TTC28, APTX, DDX11, NEK4, IGSF3, SLC1A4, NASP, ST8SIA4, LOXL2, DPF1, RBPJL, SLC35G1, DCLK1, LIMS2, ZBED4, FGL1, FEM1A, METTL25B, ATP11C, LYVE1, PRKG1, RBKS, PCMTD1, KREMEN1, PTX3, SNCB, HK3, AIRIM, TAGAP, MPP3, GLI2, RHOH, ADCY8, SUPT5H, SESN3, B3GAT2, USP53, NR4A2, AMY1A, KIRREL3, FKBP1B, TEKT2, PRKG2, SLIRP, RSPH6A, VAMP1, SEL1L, PLA2G15, SLC5A1, CCDC137, ABCG1, CSGALNACT2, ESYT2, NAB1, ST3GAL5, OVOL2, SERINC1, C6orf58, SRD5A1, CSRNP1, NOP56, TNNI3K, CD34, SLC24A2, MT-CYB, PDSS2, FMN1, PDE3A, BMP5, INSRR, AMPD3, RHOB, BRCA1, EGFLAM, BAHD1, TSPAN18, DPY19L3, PICALM, PCDH1, SEMA6A, GFAP, RBM8A, P2RY8, DGKA, NNT, TMTC2, PLCB1, NEURL2, MXD4, POSTN, TESK1, TRIM25, CORO2A, BTBD7, IGFBP7, TM4SF18, ACER3, TNFRSF21, ILKAP, CDKN2C, GRIN3B, TXNRD1, PRKAG3, WIPF1, LHX6, SREBF2, TSPAN15, AKT1, B3GNT3, SYTL3, TNKS2, KHDRBS3, SLC16A3, SLC44A2, SLC16A2, FAM114A1, OSBPL7, SLC39A13, IGSF9B, RBPJ, RNF122, SLC25A47, RAP2C, YIPF6, OVCH2, TBC1D9B, TAB2, IFNGR1, KIF3A, GALC, NSUN7, B3GLCT, TOMM70, COL17A1, ANTXR2, ANKRD13B, USP28, SLC1A6, SKI, CSF2RA, SECISBP2L, SMAD3, MT-ND6, NPAS2, EIF4EBP3, SLC25A16, KDSR, FHIP2A, PSAP, CCDC85C, PCDHGC3, FLAD1, LIFR, SLC29A4, GBGT1, GRK2, NKX6-1, SH2D4A, CDH13, HSP90AB1, SPECC1L, RAD9B, ASPHD2, RBM47, PAF1, SNUPN, LPIN1, IQCH, CPE, CA10, SLC37A2, ARHGAP1, ARHGAP27, DERL1, HEXIM1, LGI2, NDFIP2, CHAC1, MBTPS2, EOGT, TFAP4, BAIAP2L1, IL7, SDC4, GMFB, BCL7A, PSMD4, SMARCA1, GPATCH2L, FTL, RAB31, EGR1, NHP2, TCF24, CDR2L, AFAP1L1, ASB12, MPZL3, FAM234A, MTERF2, COL2A1, LZTS1, ALDH1A1, HAO1, GPD1L, STXBP5L, PPDPF, NRP2, SCARF2, AOX1, VIP, LPXN, PNO1, RUBCNL, SCG5, SLAIN2, EAF1, BACH1, GRAMD2B, LMBR1L, PTPRN, NDUFAB1, PDIA2, ADD1, FBXL15, EPHA3, PGM3, CEP85L, CCNT2, FCER1G, KCNK1, ENC1, EXT2, SH3GL3, THNSL1, QKI, BMPR2, UPP1, RORC, ITGAV, HPS6, RASAL2, ZNF516, TMEM98, SORBS2, PLEKHM3, SMURF1, LRRC61, BBX, MICU2, KLF9, NR4A1, LHX4, MAP3K1, BGLAP, SAG, ADAMTS4, CHRD, CDHR2, TOGARAM2, STAC3, BICC1, NUAK1, SIRT2, FBXO32, KRT23, UBASH3B, TTC39C, CDC42BPB, SLC9A8, ATP7A, MYOZ3, EDN1, PDXK, MFAP3, PKIB, CCNL2, MDFI, KCNS1, MN1, VAMP7, TIMP4, RELL2, UAP1L1, RDX, TWIST2, RIMBP2, NDUFAF5, CCNL1, RUNDC3A, SCN9A, CA5B, TMPPE, GPR174, RBM24, FKBP10, GYPC, GNA13, SLC38A10, IL1B, RASA4B, PELI2, UGDH, ALKAL2, SLIT1, IGFBP3, CUL4A, MT-CO3, RALGPS1, SEPTIN2, ANKS4B, ONECUT3, BBOX1, JMY, ZDHHC14, CECR2, TSPAN9, DNAH1, ITGB8, MAPK14, CDC50A, MIXL1, C1S, STXBP6, IPO8, ADD3, GRM4, VSIG4, SUSD6, BRICD5, KCTD10, AFAP1, ZMAT3, CLCN3, HIF1A, FBXO30, MTMR7, ADAM11, LPAR4, GINS1, ALDH6A1, LENG8, AMT, SLC6A13, SLC4A7, ABHD2, LDLRAP1, VPS37B, KANSL2, SLC25A15, DGKQ, ANO6, BCAN, EPGN, VOPP1, KIF16B, PFKM, TMEM41B, CREB3L2, SMIM14, MRPL58, ETS2, SLC36A4, CRK, ATRX, SUPT7L, MB, VASH1, RNF149, TMTC1, PROM2, C1QTNF4, MPP4, DUSP23, TMC3, LATS2, MNS1, MT-ND5, HVCN1, FADD, CSRP2, FAM199X, CIMIP2A, NFATC3, BMPR1A, CNTN3, AP2B1, ACVR2A, PIP5K1B, EN2, TUB, SH3RF1, HMGCS1, SNCG, PLA2G12A, NFIA, SYCN, BCR, OTX1, LRRC71, CARMIL2, ZCCHC24, TUBD1, KIF5B, LRP1B, CGN, CAV1, GGH, PRPH, TMEM168, PNPO, GLT8D1, HCN2, GLIS3, ELN, NEK10, PYROXD2, TRAPPC5, LYZ, SGCG, RARRES2, TM2D1, LACTBL1, GBX2, ARFGEF2, ITGA6, MGP, TFAP2C, THSD4, TMOD3, RAB25, GPC5, OSBPL8, SCEL, PECAM1, RNF26, FHL1, COL5A1, P2RX5, CALCA, JAK1, SLK, BCL11A, VAT1L, NYX, CERT1, HIF3A, STAM, CSGALNACT1, ENDOD1, ALS2CL, MAP3K3, LRIG2, TNFRSF11A, UPF1, OAF, GCNT4, EGR2, MSMO1, REXO5, COL6A2, EHD2, PNPLA2, ST8SIA6, IRF5, MYL4, OPA3, CABLES2, MAPK12, ST6GALNAC3, TCIM, KIAA0930, MRC2, TMEM59L, PBX1, CARMIL3, TMEM175, IL1R2, GNG13, TSPAN4, SLC2A10, NCOA1, THRB, SNX13, RAPGEF3, SLC8A2, MT-ND2, UBE3C, MGAT5, PLEKHB2, NUDT1, SEC24D, EBF2, SOWAHC, PRKAR2B, AFF2, ANKRD50, EDEM3, TUSC3, ITPRIPL2, LNPEP, ELL2, NLE1, SMARCA2, AAK1, ATP8B3, DSP, EXOSC3, FOSB, SLC6A4, VCL, PLSCR5, INSR, LRAT, TNNT1, ABCB10, HECA, FIGNL2, ST18, GNAO1, MT-ND4, TGFB1, FKBP5, TGFBR3, YES1, CDK19, AHR, PPP1R12B, ABL1, NR1H4, PARVB, PROS1, KLF12, HAL, SHISA5, LDLRAD1, PKN2, SAP30L, PARVA, LCT, TEKT1, JAK2, GJC3, MYH9, AQP1, IKBKE, ENTPD5, ZBTB5, GP1BB, PCOLCE, ATP11A, EFEMP1, NEIL3, FANCG, RTN4IP1, ENGASE, HOXA2, LMTK1, EDEM1, ADGRL3, DPYD, PAQR9, SHKBP1, DUSP1, C10orf71, CCDC88A, ANTKMT, ABCC6, MTMR11, S100A4, HMGCS2, C1orf198, EGR3, ILF2, TESC, SYNGR1, SARAF, PTK2B, ARHGAP5, FNDC3B, BOK, SP4, PPEF2, LRP12, PANK3, DYNC1LI2, CCDC186, BMP4, BLVRA, GALNT15, ANTXR1, ATF3, CACHD1, S100A10, CMTM6, CPEB4, GAL, BTD, CAMKMT, KRT17, IL17RA, FASLG, MAN2A1, LEMD2, GPR50, CLIP2, HLX, CCDC50, ASB7, CLK2, CD44, VIPAS39, EFNB2, ATRN, BDNF, CHRNA5, THBS2, BCAS2, RASD1, HNRNPUL1, CTNNA3, PABPC1L, NLRC5, SLC44A1, SLC16A4, TMEM47, CDK5, C11orf16, OIT3, KLHDC8B, PIK3CG, ALDH1L2, FEZF2, RHOQ, SLC29A1, TM4SF19, GABRA4, MERTK, CPD, PCDH18, TRMT61B, SLC26A8, HIPK1, MT-ND1, NHERF4, RGS7BP, CLCN4, CSNK1E, SLIT3, SDCBP2, RAP1GAP, H6PD, GCNT2, TGFBR1, WDTC1, PCBD1, SV2A, KIF27, TMCC2, MARCHF4, ARTN, TMEM164, MCUB, IL6R, MT-ND3, SLCO2A1, VGLL4, LARGE1, ABCD2, TAOK1, PIM3, CYP4V2, KRT13, SULT6B1, RUNX1T1, FYCO1, PCSK1, ATPSCKMT, MELTF, KIAA1671, FZD1, PLEK, LRRC43, ANXA7, METAP1D, ODAD2, ARSB, PLS1, NPM2, GPN2, KLHL42, CACNG7, CYP2U1, NECTIN4, SEMA6C, PLA2R1, RSRP1, NCAPH2, TMCC3, CHCHD10, GPRC5C, RNF170, TADA2B, PGC, PCYT1A, SCNN1B, MAPT, RSBN1, AMDHD1, FOS, APP, MAP3K6, PPP1R14C, SPTY2D1, PCSK5, RAB11FIP2, ZDHHC20, SNRPD1, SCAMP1, KCTD18, CTRL, CSRNP3, NRARP, FBLN1, CARHSP1, ARPC5L, MIEF1, SAE1, HAPLN2, EGLN3, UNC5B, TRPV2, ADAMTS5, RNF38, MRTFA, ETS1, HEBP2, ERI2, DNAH10, ABITRAM, FREM2, CACNA1S, EPS8L3, PHETA2, KIF26B, ENPP2, LUC7L3, GALNT16, FN3K, SEC23IP, KCNK15, LARP1, KALRN, USPL1, ATRIP, TNFRSF10B, LAMA3, ADAMTSL2, CLEC19A, JCAD, DENND5A, RERG, SYT6, MSRB3, SPAG9, NUDCD1, NPS, LARP4B, TP53INP2, WDR11, NR5A1, MGAT5B, MINPP1, RGMB, CRACR2B, CCNO, SPRY1, ADAP2, RRS1, TAF1C, CLCN2, ATP6V1G3, PNISR, FUNDC2, CFAP263, SLC7A11, SETD7, STX19, AFMID, ABL2, PROM1, BTG2, MYO6, TMEM9, GASK1B, FAM184A, PXDN, PLEKHG5, AMBRA1, MYO5C, ACSL5, KIAA2013, MOXD1, PYGO2, APBA1, SDR42E2, RPP14, STAC, FAM168A, B4GALT5, HEY1, QSOX2, CPB1, PLIN2, SOAT1, NUCKS1, NEU2, PFDN2, PSKH1, YAP1, TMEM248, PEBP4, FER, PREX1, NEO1, OPN1LW, TIA1, ADSS1, SPON2, SLC60A2, ACHE, TMOD4, SLC6A19, SLC41A1, CDH17, BRD2, COL14A1, AKAIN1, CAPN14, ESRRG, DHX29, OSTM1, DIAPH2, COLQ, TBC1D2B, SHCBP1, PDK1, PALM, PLD6, GPATCH4, TSKU, NUDT15, DNAJC5, MT-ND4L, TRPC6, KLF5, LHFPL2, BST1, CALD1, RAB33A, CEP170, EGR4, KCNMA1, LYSMD3, ACSF2, LAMP5, LIN7A, HDGF, FGF22, ANKRD13D, MAN1B1, CDS2, TIE1, GUCD1, CYP2D6, PRRC1, SCNN1A, TMEM132E, NHLH1, SLC4A1, PTGFRN, RIN2, ACER2, ARNT2, PRSS23, IMPA2, KIF5A, CKAP4, PGAP6, CHST14, PPP3CA, TRAPPC9, ANKDD1A, LNX2, ASPN, FDPS, EPAS1, CDCP2, MCC, KIF3C, COMTD1, TTC14, EML1, MYLK, SHF, TDRKH, MMP2, CALHM6, LRRCC1, MSTO1, LRRC58, PALM2AKAP2, CACNG3, CASZ1, SVIP, PARP12, FAM221A, ITPRIP, ULK2, CLIC3, FIS1, CTIF, MSH4, CRIP1, ZNF507, RCOR1, IGFBP5, SPTSSB, DBN1, USP21, EHD4, CHPF, JADE2, SLC8A1, HTD2, PPFIA1, LAMC1, WNT7B, GRB2, AMOTL1, SASH1, SLC2A13, LPL, MBOAT1, MAGT1, TGFBR2, AGMAT, TTC36, FUCA1, FAM219A, WNT2B, CDC6, TTC39A, DLGAP1, SLC35E1, SEC16B, MAN1A1, ADIPOR2, EFHC1, TMEM158, ZC3H12D, RGN, FSCN1, CTSD, LRIG1, FSTL3, ATP2A3, PIP4P2, SOX4, SPI1, TRPM2, SRL, CFAP69, MT-CO1, NRK, ELK4, ASAP3, GPT2, CAT, TMIGD1, YIPF5, FAP, YBEY, ZBTB33, CUL4B, COL4A2, GSDME, XPOT, FBXO33, COL9A3, ZHX2, KCNK2, GNAQ, DIXDC1, TIMP3, MGAT4A, IL1R1, TSPAN14, TOR3A, SLC45A3, CBX6, NQO2, TSPAN5, GPX3, MLLT3, TOLLIP, OVOL1, MPZL1, MPP7, RHOJ, DAP, CCDC61, CPNE3, DBH
Column: 40104_2021_579_MOESM3_ESM.xlsx-DEGs_between_MYOD1NC_VS_MYOD1OE-Unnamed_1
Caption: and down-regulated in MYOD1OE cells compared to MYOD1NC cells on day 0, respectively (Table **S2**)  Additional file 3: Table S2. List of all DEGs in MYOD1OE cells vs. MYOD1NC cells and MYOD1KO cells vs. MYOD1NC on day 0

Paper: PMC8101123 (part 2 of 3)
